Source: Rummagene, which extracts columns of genes from supplementary tables. Genes are given as human symbols even where the study used another organism, and not in the table's order.

Genes (44): MAP3K11 CASP9 CFLAR GRB2 MAP3K8 BTRC MAPK14 IKBKB NLK RHEB MAP2K4 CYCS SOS1 IRS1 BAX CTNNB1 SFRP1 PDPK1 AKT1S1 DUSP6 PTPN11 MAP3K5 MAP3K7 AXIN1 CASP8 MDM2 PIK3CA CCND1 MAP3K4 ITCH CHUK MAP2K7 DUSP1 BCL2 BAD MAP2K3 LEF1 EGR1 SHC1 PTEN KRAS GRAP2 TP53 MYC
Column: pcbi.1004426.s005.xlsx-Sheet1-HGNC_symbols
Caption: The regulatory graph with annotations is available in SBML format (see S1 Dataset and **S1 Table**)  HGNC symbols.Conversion table for model node names and corresponding HGNC symbols.(XLSX)  Click here for additional data file

Paper: PMC4567168
